Paper: PMC12573647
Gene lists read by software from the paper's tables and supplementary files (Rummagene). Names were converted to human gene symbols, whatever the organism studied; row order is not kept.

Column: AFHS2503-0001.nxml-Table_3-Gene
Genes (10): IL4, RNASE3, IL5, IFNG, IL10, STAT6, CTLA4, IL13, ABO, FCN2
